Paper: PMC7139714
Source: Rummagene, which extracts columns of genes from supplementary tables. Genes are given as human symbols even where the study used another organism, and not in the table's order.

Column: ijms-21-02092.nxml--Target
Caption: links of each member with target genes and cancer-related pathways (for a summary, see **Table 2**)  The functional role of the miR181 family in cancerCDX2, GATA6NLKTIMP3MKP-5SRCIN1RASSF1AWIF-1BCL2HMGB1VCAM-1PTENMAP2K4ATMSMAD7RTKN2DAX-1TGIF2YWHAGBIMSPRY4NOVA1Cyclin B1KPNA4CDONPARK2FAMLFTCL1MCL1
Genes (24): ATM, BCL2, BCL2L11, CDON, DUSP10, HMGB1, KPNA4, MAP2K4, MCL1, NLK, NOVA1, NR0B1, PRKN, PTEN, RASSF1, RTKN2, SMAD7, SPRY4, SRCIN1, TCL1A, TGIF2, TIMP3, WIF1, YWHAG
